Paper: PMC5191864
Gene lists read by software from the paper's tables and supplementary files (Rummagene). Names were converted to human gene symbols, whatever the organism studied; row order is not kept.

Column: aging-08-2702-s003.xlsx-Sheet1-Unnamed_11
Caption: variant recurred in three patients at position mt.16093, resulting in 74 unique variants (see **Supplementary Table 2**)
Genes (12): MT-ND3 MT-CO2 MT-ND6 MT-ND2 MT-CYB MT-ND4 NR4A2 MT-ND1 MT-ATP6 MT-ND5 MT-CO1 MT-CO3
